Source: Rummagene, which extracts columns of genes from supplementary tables. Genes are given as human symbols even where the study used another organism, and not in the table's order.

Genes (17): BBS9, C2, C3, C4A, C5, C6, C7, C9, CKLF, NUCLEOLIN, PLAC8, POLR3E, POLR3F, POLR3G, POLR3H, SUPT20H, TBL1XR1
Column: 42003_2023_5083_MOESM5_ESM.xlsx-R2_statistics-Cluster_MAG_species; 42003_2023_5083_MOESM5_ESM.xlsx-gene_variance_statistics-Cluster_MAG_species; 42003_2023_5083_MOESM5_ESM.xlsx-Mean_R2_gene-MAG_species; 42003_2023_5083_MOESM2_ESM.docx-1-MAG_species
Caption: seven World Health Organization (WHO) regions and a pool of human gut samples (Fig. **2**)  Supplementary Data 2

Genes (5): C3, C5, POLR3E, POLR3F, SUPT20H
Column: 42003_2023_5083_MOESM5_ESM.xlsx-dnds_statistcs-Cluster_MAG_species
Caption: seven World Health Organization (WHO) regions and a pool of human gut samples (Fig. **2**)  Supplementary Data 2

Genes (21): BBS9, C12orf57, C2, C3, C4A, C5, C6, C7, C9, CD82, CKLF, CNOT11, MIEN1, NUCLEOLIN, PLAC8, POLR3E, POLR3F, POLR3G, POLR3H, SUPT20H, TBL1XR1
Column: 42003_2023_5083_MOESM4_ESM.xlsx-Cluster_taxonomy-cluster_no; 42003_2023_5083_MOESM4_ESM.xlsx-Sewage_oxy_genes-bin
Caption: combination of two different metagenomics genome binners (VAMB24 and MetaBAT225). From 757 samples across **1**  Supplementary Data 1

Paper: PMC10329687
